Paper: PMC9869137
Gene lists read by software from the paper's tables and supplementary files (Rummagene). Names were converted to human gene symbols, whatever the organism studied; row order is not kept.

Column: fnins-16-1067493.nxml--Name
Caption: introns. Primers had an efficiency of 90–100%. All the primers were purchased from Invitrogen. **Table 1**  qRT-PCR targets, primers, and amplicon sizes18sBDNFCB1COMTCREBDAGLαEGR1FAAHGAPDHGluA1GluA2GluN1GluN2aGluN2bHDAC3MAGLmGluR1mGluR5NR4A2PER1
Genes (14): GRIA2 MGLL COMT EGR1 GRIN1 BDNF GRIA1 CREB1 NR4A2 PER1 HDAC3 FAAH CNR1 GAPDH
